Paper: PMC12591104
Source: Rummagene, which extracts columns of genes from supplementary tables. Genes are given as human symbols even where the study used another organism, and not in the table's order.

Column: ADVS-12-e09733-s002.docx-4-Antibodies
Genes (11): ACTA2, FAP, FGF2, FGFR1, GAPDH, HEXB, KRT14, MMP1, PECAM1, THY1, VIM

Column: ADVS-12-e09733-s002.docx-5-Human_qRT-PCR_Primers
Genes (14): ACTA2, CXCL5, FGF2, FGFR1, FGFR2, FGFR3, FGFR4, HEXB, HGF, LMNA, MGP, MMP1, PDPN, VIM
